Gene lists read by software from the paper's tables and supplementary files (Rummagene). Names were converted to human gene symbols, whatever the organism studied; row order is not kept.

Genes (33): FAU, RACK1, RPS10, RPS11, RPS12, RPS13, RPS14, RPS15, RPS15A, RPS16, RPS17, RPS18, RPS19, RPS2, RPS20, RPS21, RPS23, RPS24, RPS25, RPS26, RPS27, RPS27A, RPS28, RPS29, RPS3, RPS3A, RPS4X, RPS5, RPS6, RPS7, RPS8, RPS9, RPSA
Column: media-1.pdf-2-Unified

Genes (37): RPL10, RPL10A, RPL11, RPL12, RPL13, RPL13A, RPL14, RPL15, RPL17, RPL18, RPL18A, RPL19, RPL21, RPL22, RPL23, RPL23A, RPL24, RPL26, RPL27, RPL27A, RPL28, RPL29, RPL3, RPL30, RPL31, RPL32, RPL34, RPL35, RPL35A, RPL4, RPL5, RPL6, RPL7, RPL7A, RPL8, RPL9, RPLP0
Column: media-1.pdf-3-Unified

Genes (32): FAU, RPS10, RPS11, RPS12, RPS13, RPS14, RPS15, RPS15A, RPS16, RPS17, RPS18, RPS19, RPS2, RPS20, RPS21, RPS23, RPS24, RPS25, RPS26, RPS27, RPS27A, RPS28, RPS29, RPS3, RPS3A, RPS4X, RPS5, RPS6, RPS7, RPS8, RPS9, RPSA
Column: media-1.pdf-4-Unified

Genes (44): RPL10, RPL10A, RPL11, RPL12, RPL13, RPL13A, RPL14, RPL15, RPL17, RPL18, RPL18A, RPL19, RPL21, RPL22, RPL23, RPL23A, RPL24, RPL26, RPL27, RPL27A, RPL28, RPL29, RPL3, RPL30, RPL31, RPL32, RPL34, RPL35, RPL35A, RPL36, RPL36A, RPL37, RPL37A, RPL38, RPL39, RPL4, RPL41, RPL5, RPL6, RPL7, RPL7A, RPL8, RPL9, RPLP0
Column: media-1.pdf-5-Unified

Paper: PMC12642447
